Paper: PMC11597075
Gene lists read by software from the paper's tables and supplementary files (Rummagene). Names were converted to human gene symbols, whatever the organism studied; row order is not kept.

Column: pharmaceutics-16-01364.nxml-Table_3-Run
Genes (11): ATP5PF, MAMLD1, F5, F7, F12, F3, F9, F8, F2, F11, F10
